Paper: PMC5828554
Gene lists read by software from the paper's tables and supplementary files (Rummagene). Names were converted to human gene symbols, whatever the organism studied; row order is not kept.

Column: main.nxml--Gene
Caption: of the TSS of CRH gene, – were significantly hypomethylated in the high-risk group (**Table 2**)  Suicide attempt severity associated methylation changes in HPA-axis coupled CpG sitesCRHCRHBPCRHR1NR3C1CRHR2
Genes (5): CRH, CRHBP, CRHR1, CRHR2, NR3C1
